Paper: PMC12619835 (part 5 of 10)
Source: Rummagene, which extracts columns of genes from supplementary tables. Genes are given as human symbols even where the study used another organism, and not in the table's order.

Column: 41467_2025_66007_MOESM8_ESM.xlsx-RUVBL1_peaks_AsPC1_only-Nearest_Ensembl
Genes (2039): CDC40 GLRX3 IFT52 BPNT2 AIMP1 KANSL1L ZNF32 CIAO1 ATRAID MRPS21 TMEM184C GNE FYCO1 OTUB1 IAH1 TSGA10 RIF1 TMEM33 NUDT2 FNBP4 VPS45 EIF4H RBL1 COMMD6 DHX35 BLVRA PPIL3 NFE2L2 CUEDC2 SLC9A6 SNRNP200 NEK10 GOSR1 STARD3NL KLHL32 MTERF3 TSEN15 CDADC1 ETAA1 MRPL21 STK16 MAP3K5 TSLIG2 ALG10 SHLD1 GPATCH11 PPFIBP2 GRIN1 C11orf71 WDR20 POU2F1 ITGB1 DUSP12 ATM ZNF33A MAGOHB ASIP DDX19B USF1 PRPF8 ZNF317 QPRT NDRG1 KAZALD1 THUMPD3 ACOT1 ACADSB SRSF7 HNRNPH1 SERAC1 ENTPD5 GAB2 MNT RNF114 ZNF281 RAB18 ARMCX5-GPRASP2 KCTD20 C1orf74 VPS72 KIDINS220 CDH23 UPRT PIP4P2 VAMP4 STING1 ANAPC1 ANGEL1 H2AZ2 YAP1 PBDC1 PDXDC1 HTRA2 EFCAB13 CENPH ZNHIT6 TXNDC11 CTBP2 DPH1 HAX1 CFAP69 ECHDC1 ATF1 EPPK1 RRP8 SRSF5 MTIF2 EPRS1 ACAD10 RRP15 ENOSF1 PFN3 SLC35F6 ADAMTS15 SPAG9 USP54 SSU72 TBX3 NPRL3 PDE4D C12orf43 SF3B2 CDIPT DARS1 ASNSD1 CFAP61 PRORP ZFYVE26 NUP54 CLYBL PRPS1 FLCN NEURL2 FBRS TMEM167B NUP160 GON4L FAM24B NCAPH MRPL9 PIKFYVE TAF11 UEVLD CHMP3 PARP6 WDR93 MRPL15 GATC ECPAS SDF2 PYM1 RABGEF1 EXO1 CCL28 ZNF205 SMYD5 TAF3 RSU1 ZFP14 RNF141 UNKL CBY3 NUBP2 NDUFS2 MTERF4 AQP11 FEM1B SENP8 FKBP9 COX11 FIGNL1 MDM4 CASP8 OGDH STK36 KIFBP IARS2 ZNF845 B3GALNT2 REEP5 AP3M1 HOXA10 ADAMTS8 ZCCHC9 LAMTOR2 PALS2 RAD51B RITA1 NBPF12 IFT70B ABCB8 ZNF500 USP31 LSM5 SF3A3 ALG3 SMG8 FANK1 TPGS2 RPS14 PFDN1 USP30 TRAPPC6B HEMK2 HBS1L ARMH3 SUPV3L1 CACUL1 CDNF CREB3L1 VDAC2 TOMM22 NTPCR SEMA4F SP110 RAB10 TOPORS CNOT4 CCDC191 GZF1 NDUFC2-KCTD14 MDN1 NAA16 RPIA PHIP CYTH1 BMS1 C17orf75 ATRN NUP205 RBBP9 PHTF2 BNIP1 ASAP2 FOXC2 TRMT13 ABCD3 HCFC1 RFC3 C1QTNF3 STAM2 HOXA11 CDC123 BORCS7 KCTD13 SKAP2 SATB2 AMBRA1 CTC1 INTS5 VMA21 ACCS MOCOS C8orf82 PACSIN3 ICE1 TACO1 ELP2 KPNA2 FKBP7 FCHO2 RSRC1 PBXIP1 IFIT3 WWP1 MIA3 ALG9 RPP14 GOT2 BMPR2 SPDYC TRIM21 FLYWCH1 FBXL13 PIAS3 TOMM34 MED11 NDUFC1 IMPDH1 NPSR1 CDKN2C DBR1 PARP1 CABLES1 UBE3D TAB1 SLC25A14 CAMLG GGCX MTPN OSR2 CAMKK2 UBOX5 PRPF3 HTATSF1 ATG10 HASPIN CD14 EN2 ZNF79 ZNF770 EYA3 SNRPE ARMCX4 KTI12 RFC2 HIF1AN H1-1 CFAP126 QTRT1 ARRDC3 LAT2 C7orf25 UQCC6 H1-7 NDUFAF5 DHPS TRPS1 MRNIP ATP6V0A2 NOL10 AHR RCBTB2 DNAAF11 GTPBP4 PKIG SMIM10L3 DENND5A USP7 CENATAC PTBP3 OTULIN WDR33 ZFP64 COPG2 DYRK1A ZNF839 CCM2 COMMD2 HINT1 ZP3 MPZL3 DRC8 SLC8A1 PUS10 RBM28 CHD8 ANAPC5 TSLIG3A ZNF346 YTHDF1 MFF PREPL SUV39H2 NDUFAF7 COX5B UBE2D3 ANKRD46 RNF139 HNRNPD PSME3 CYP20A1 VPS25 CDKL3 ASCC1 NFIA METAP1D USP28 C2orf69 ASL FAM53C DYNLL1 CDKL1 EEF1A1 CSPP1 GNA13 NOD1 TP53I3 BACH1 EIF2AK2 INTS8 ZNF394 MBTPS1 SRP54 SEPSECS HRK IMPA1 GOLGA5 DYNC2I1 ZBTB46 HIGD1A ZNF891 MTG2 ARHGAP19 EFCAB7 HACD1 FMO5 MOB4 IFT22 XRCC2 BPGM COA1 DOCK1 SUN1 MED10 AVL9 HM13 CGGBP1 FASTKD2 KCTD1 ABHD3 CPEB4 MARS2 LAMB1 PGAM5 LITAF SBF2 DPY30 TTC17 SRSF11 TRA2A PTS MRTFB RNF14 NANP HHEX SUMO1 NUP35 LARP1 RNF111 RBPJL CCSAP KIAA0586 TTL RNASEL ANP32E LIAS SRSF1 AKAP9 NUP62 NSA2 NOC3L TMBIM4 BAZ2B TTI1 APBB2 ZNF343 NDUFS1 RBMX2 DPAGT1 ZNF12 SNN EIF6 MAP1LC3A GALM RPL15 COX6C PREB SLCO4A1 TIMCC CEP120 SS18 YARS2 IFT80 CNOT10 SLC52A2 TENT2 BUD13 RABEP2 SLC35G1 CCNYL1 DDX60 ETFBKMT RPL32 SETD4 FZD8 PLA2G1B MORN3 NBPF11 MARCHF7 LRRC49 ZNF808 MED17 MRPS33 SH3BGR TBCA IWS1 GFPT1 TMEM65 NT5DC4 SLC39A9 AP5S1 RNF130 RBL2 EIF5A MEMO1 CEP55 SGK3 NIFK WDR27 DCAF8 ZMYND8 CYB5D2 KLHL12 RBM12B ARNT EPC1 BPNT1 TMEM237 ZMYM6 PNISR MICU1 TRMT11 TMEM68 ZNF45 CRPPA ZNF212 MBLAC2 EIF3B ERI2 TCTN1 COX16 TNPO1 MRPL17 HAUS4 UBE2Q1 HDHD2 TWF1 SPAG4 FZD7 KLRG2 TMED9 MKRN2 FBXO9 HAPSTR1 SEC22B UHMK1 NDUFB7 NDRG3 MMADHC CRY2 PRSS27 ATG13 ZNF233 INCENP KBTBD2 POR BFSP1 CCZ1B DDX17 FAM107B SGMS1 TLL2 MRPL1 CCDC125 PSMB1 MRPL35 BCL2L11 CUL2 TAF1C KLHDC4 TMEM169 COL13A1 IRF1 TRIM36 TIGD4 FARS2 GABARAP RAD17 GALK2 PDSS1 REXO5 SYPL1 ODAD4 ZNF354A FMO4 CFDP1 XRCC5 TVP23C-CDRT4 PAICS RXYLT1 PLCG2 YTHDC2 ATAD2B PTPN1 CSTPP1 EEF2K ERBB2 SH2D6 KREMEN1 LATS1 PURG CUL5 ACTR5 PLEKHA7 CCDC86 PSPH DNAJC1 GPAM MED1 NRF1 CCNI ESCO1 STK3 RANBP2 PSMF1 PRIM2 SERTAD1 ATP11C PSMB2 NMRAL1 DNAJA2 ZNF605 MCU AFG2A EVA1A AP3M2 ABI2 PKIB NDUFA12 ZNF646 ZNF644 TRIT1 SFT2D2 ZNF562 TMEM209 WSB2 MCMDC2 SUPT16H SNX12 TMEM62 RPL6 RPRD2 RLIM AMACR RUSC2 SMYD3 FAM151B TMEM218 EIF5B MFAP3 NCKAP1 ATE1 NT5C3A HTATIP2 DENR FCSK SMARCE1 EXOC8 NUMA1 INTS2 USP40 SIX4 ABHD12 ZNF248 ZNF561 SHQ1 TRIM33 ZNF251 LNPEP DTD1 ZNF184 ZZZ3 BAG3 HADHB POLD3 WDR31 BMPER TANGO6 NPHP1 ZSWIM6 KIF5B HEATR5B TMEM177 FBXW4 CAVIN4 RAB28 INKA2 ITPRIP WASHC2A CHRNB1 DGUOK FRA10AC1 RILPL2 TFR2 POLR3C MAP2K5 MRPL19 METTL8 HPS1 PRKAR1B ACBD6 TIPRL ZNF300 RAPGEF6 ALMS1 RANGRF UBXN8 TMEM86A CEP162 FNTA VTI1A DIXDC1 DLX1 APC MATCAP2 GMCL1 YTHDF2 CYB5R1 PSMD7 STYXL1 ALS2 GPN3 YME1L1 ARSK ARPC3 TCAIM BICRAL IKBIP GRID1 NDOR1 SCAMP1 UTP20 RALA NENF OGA WASHC3 RNF10 HDIP1 DOHH MOCS2 AHCTF1 PPRC1 CPNE8 TAF2 CNPY2 BBS2 PPM1D MTERF1 GNAI3 MRFAP1L1 ZNF398 HNRNPF UBXN2B ANKFY1 FBXO28 CEP350 SMTN SP4 RPF2 HAUS1 CIAO2A TAF5 SUMF2 PCMTD1 RPS13 CCNT2 DYNC1I2 LYPLAL1 GTF2H3 ROCK1 MOCS3 NEU3 SLC35H1 BMPR1A ACVR2A ZSCAN12 SLC25A46 GNPDA2 SLC25A53 H3-3A STK11IP RAD54L2 DDX23 UBN2 RASGRP3 FOXH1 POLA2 ZNF484 ZNF239 PDPK1 RFC5 SIRT1 ARHGEF12 TLK1 ITPA LTO1 GTF2IRD2B SOWAHA LYZL2 RABGGTB RCC1L HNF4G MRPL33 BECN2 TRMT61B C4orf46 WDR75 XIRP2 PHYH MARCHF6 TZMP1 GAPVD1 PRMT9 UBR1 ZNF302 RPRD1A CPNE3 ICA1 CLK1 CCT8 ZNF713 PSAP CEP97 ARV1 ANG DECR1 TRPC4AP CHD1L COX7B FAM114A2 R3HCC1L BRK1 TGS1 USP39 MTMR2 FASTKD4 DNAJA3 EFR3A CRADD COX20 TUBA1C LZTS3 STK38L ROBO3 BCL2L13 ARCN1 ERCC4 RBBP6 SLC37A3 PJVK SKIL PLB1 VPS13B RLF FBXW2 CCDC15 ABCD2 OAS3 FBXO8 IDH1 PLAAT4 MIB1 UTP23 RGS20 ZNF786 MRPS28 RPS6KC1 BRAF ADCK5 PSMC5 PYROXD1 GMPPA SLC25A12 KIF21A SNX29 LRGUK CHD9 METTL15 NEK4 GHITM RHOU SLC35F2 ITPRIPL2 RPS3 NRCAM PGAP1 TMEM117 NABP1 PSMC3 ZNF638 SCN11A RPL39 MSH6 SETDB1 USB1 SH2B1 CDCA7 SPATA4 TMEM248 NMI LRRCC1 DDX10 DHX40 SIKE1 CLASP1 WASHC2C HIPK3 ARSA METTL18 FEN1 BBS9 FAM234A NIPAL3 TPK1 TSN MRPL39 HOXA2 CCDC88A BIRC6 SPTLC1 MON2 RPTOR ACSM6 OTX1 MRPL48 PI4KB C1orf56 LDAH RNF135 TIAL1 PIK3R4 CARF TRUB1 NPM1 CCDC126 ZHX2 CCDC7 USP47 RMDN2 BTF3 PIK3C2A HOXA6 SLC45A4 KPNA5 GPT2 DCLRE1A EDEM2 DIP2B RGP1 CD70 HSD17B7 RPP30 PSMB4 HES6 CFAP68 BLMH PECR SLC29A3 FAM228B MGAM FARSB SCAF11 PRP4K AUNIP MPLKIP ATOSB BHLHA9 ASCC3 ZHX3 SSBP3 ZNF546 NIPSNAP2 WDR74 PPME1 SLC29A2 RTCA CHD7 QSER1 ZNF598 ZFAT APOOL CNOT11 RBM25 CENPO KIZ WDR11 GRHPR ZNF91 MRPS18A BICD1 NEK9 DDX27 FMNL2 RB1CC1 ZCRB1 LIPT1 SOX6 GEMIN2 DHX37 ZNF518A ETV1 WDSUB1 ECSIT MICU2 IRAK4 PPIH TRAF6 CASP10 CWC27 ITGA1 ADCK1 NOB1 APOL1 MCC RPS27A ARGLU1 TASOR PHC3 TMEM182 AP1G1 RNASEH2C COX15 UGGT1 TOMM7 NDUFB6 SMAD5 RWDD2B AXDND1 ELP3 LOC400499 TTF1 TRAPPC2L RRM2B GPATCH8 HEPACAM2 COPS5 EIF3A POFUT4 CDK5RAP2 MRPL43 TBC1D19 ZNF843 GULP1 SCGB1C2 C1D ATG5 PTPN18 RINT1 MPG RMP24 SLIRP WIPI2 DNAJB12 YAE1 ATG4B GSTO2 DNAJC12 TMEM217 UTP3 NLRX1 TEAD1 DUSP11 STEAP1 MKKS NFX1 ZNF493 TTC32 ACYP2 SEPHS1 TSG101 ZNF26 NDUFA10 POLE2 TM7SF3 CHRAC1 HMGCL GPN1 CCZ1 BARD1 POP7 CDK2AP1 SNX3 TTLL4 TMCO1 THOC1 FAM168B MRPS5 SLC35B4 H3C7 CROCC EBAG9 EXOSC7 FAM20B RBSN AMN1 ZFYVE27 CIAPIN1 DBNL PWP1 PRELID2 UQCR10 SCRN3 PEX14 DNAJC15 STEAP3 PPP1R12A TAF4 ZNF764 ZNF777 PDCD6IP RAI14 HADHA CSDE1 SOS1 ACSS2 RPS26 RIOK2 RGPD1 KIF3B TRAPPC9 SPAST EIF2AK1 POM121 FER KLHL20 CLDN4 PANK3 ALG10B SENP5 STX17 SMIM30 PSPC1 BAHCC1 B4GALT3 TAF4B TMEM69 DMXL1 ENDOD1 CRNKL1 UNC45A IRF6 TNFSF9 TRAPPC12 ZCCHC7 COPB1 FSAF1 GMFB CNST TRIR SCAND1 RMND5B ETFRF1 CCAR1 BMP2K PTER PRKRIP1 TIMELESS MRPS14 CIART ZNF708 ALG13 PYURF APPL1 MCRS1 DPH6 ASH1L TTC5 STK32C LRCH3 ARMC8 HILPDA MPHOSPH10 ZNF783 ANKRD17 UGDH NOPCHAP1 EIF3M GEMIN6 TMEM185B EZH2 MCMBP ANKRD60 SRA1 TRDMT1 PLEKHA3 CREG1 GRB10 ARHGAP12 KNOP1 ZNF692 CEP57 CCDC43 TAF7 TOP3B ADGRF3 IMPACT TUBA1A TIGD1 DBF4 MRPS16 MEST ANGEL2 AFG1L WDFY1 PEX1 ZC3HAV1 ATP6V1H NFATC2IP EXOSC4 TBC1D32 RGS14 ZNF140 RAB11FIP5 MRPL42 RPF1 SEC24D NUFIP2 OLA1 PPP2CA AKR1C1 SPDL1 MOB1A ORC5 FZR1 GTF2I H4C15 ZNF284 MPZL1 DYNC2I2 GNB2 NPIPB6 BOLA3 AP3B1 CDC25B PTPMT1 GPATCH4 NUP107 SOX30 MINDY3 RBM38 SPRED2 OR4D9 EXOSC3 CHEK1 GINM1 DCAF13 SCRN1 ESD POMK ATP5MG POLR1D SNRPC UNC50 CDCA5 SMYD2 ZNF629 RPS3A SPAG1 ALKBH1 LRRC27 ZNF34 DSCC1 PRRC2C RSF1 SSBP1 ACBD3 HDGFL2 IVNS1ABP HOXB6 RCN1 ACBD5 SAR1B EWSR1 EME2 KANSL3 TET2 STK31 KIF14 NAPEPLD REXO4 TBCCD1 SLC11A1 INO80D PRKAG1 SAR1A P3H2 FAM217B FAM216A SLC3A2 MRPL49 ADAT1 ATF6 HUS1 PREX1 ZBTB35 RFESD USP34 CERT1 IER3IP1 RGS3 H3C6 GORASP2 ACTR3B RHBDD1 RBBP8 MGAT4A ZFP2 RBFOX2 TRAPPC4 ZNF287 PM20D1 CMTR1 FBXL20 ADAR VPS54 PSMA1 MTMR9 HPD FUS GUSB SLMAP PARP14 NEDD1 PSMA6 S100A13 KDM1A CYBRD1 MINPP1 RPL27A SLK TMEM116 TTC27 CFAP418 PCGF6 UBXN1 EFHC1 NIPAL2 ENO4 SPACA9 EML2 JPH2 PPIG RPA1 EIF4E2 FASTKD5 LHFPL2 WDR70 MGAT1 CMBL VAMP8 PFKFB3 HK1 TFAP4 RPAP3 RNF6 ZNF37A E2F7 EGFLAM DDX55 TRIP11 FBXO43 ADIPOR1 NUDT13 PDP1 RAB23 CCDC74A ERLEC1 PSMB6 ARMC5 TMEM135 PPP2R1B MRPS31 AGBL2 DEF8 IFT70A OSBPL1A ISCU NUF2 OASL SEC23IP SHROOM1 STK39 PRPF40B LANCL2 SNRPD1 UAP1 TTC8 ANXA7 HNRNPA3 RPL35A SNF8 NSUN4 CHUK CASP7 MOGS NET1 DNTTIP2 SRBD1 RBBP5 TTC21B SSB SPICE1 STRAP MLLT10 YY1AP1 ATG16L2 OTUD7B POLR1F CSGALNACT2 ZNF202 FGF1 BTBD10 N4BP1 ZNF771 EIF3C TRA2B POM121C EPC2 ZNF438 COPS9 PPP1R3E AGA SNRNP27 CEBPZOS TANC1 CCNF KHDC4 FAS BUD31 PKMYT1 CACYBP GDPD1 DAOA DCAF12 ANKLE2 ATIC SIRT4 TLDC2 MAN2A1 UBXN2A PDK1 FANCL ZNF778 NBEAL1 DUS2 DYNC2LI1 NUBPL ZNF689 FAM174A E2F8 TMEM186 ZBTB40 TAOK2 NFYB DENND10 ZBTB38 PUM2 COX7A2L ZNF684 OVCA2 ZKSCAN3 ZFYVE16 EFNA3 PPP1R36 ZNF33B CLDN12 PPT1 STMP1 MEGF9 CFAP206 WAC MRPL52 BAHD1 TMEM254 ZWILCH SUPT7L EIPR1 MAP3K13 PROCR OSBPL3 RBM34 PARP10 AKIP1 SYBU SMIM8 RPL37A ASXL1 WDR41 CDC73 LSM6 ATP5F1A TBCC POP5 TNFAIP8 ARSD NSUN6 CLDN3 ZNF121 ZNF142 PTMS NTHL1 OXA1L C8orf33 ABCD4 DGAT1 PEX11B GTF3C2 PTPRJ PIGK CCDC90B COQ3 ADA LAPTM4B NMBR JARID2 STK38 BLCAP NAF1 FAM117B SNX24 MTBP ARB2A POLR2D SEZ6L2 VSIG10 ZNF337 MTDH CDC42SE2 GM2A RAF1 NAPB MAPK8IP3 JADE2 DISP1 ANKRA2 RO60 LUC7L2 ZNF2 SPRING1 EI24 IRF8 PCBD2 ANAPC10 FOSL1 PSD TALDO1 PACC1 SRL OSGEPL1 TVP23B HNRNPDL TUBD1 ABRAXAS2 H2AC8 ARK2N TMEM128 PPP1R21 PIP4K2C IFT43 DDX19A VOPP1 STIM1 STAMBP DPY19L1 DLGAP4 KDELR2 GTPBP8 BCDIN3D RHOQ LRR1 GPT NOAZFP DIS3L2 SMARCC1 GEMIN5 CD59 MRPS7 ZBED3 EXOSC9 RPL30 EPHB4 FAM168A OCIAD1 HNRNPH3 TTC23L DNAJC22 FIG4 FTH1 CCDC91 DEMA1 TMEM214 RNF11 PTGIS TMEM87B ZNF585A GABPB1 RMDN1 POC1A ORC4 TSPAN12 NOLC1 NCOA3 CYP2R1 SP100 HNRNPM ERAP2 UBE2D2 CFAP43 PAFAH1B2 EXOC7 C11orf58 LIPA TBC1D8B SART1 GOSR2 BCL7B EMG1 NUFIP1 METTL5 CHPF2 CIAO3 CPT1A METTL16 PCYOX1 KLF7 SCARB1 MAMDC2 ASXL2 PAQR3 LONP2 DNMBP NFU1 KIF11 MRPL44 SERBP1 COQ7 ANO6 SF1 BCCIP CTSC LNPK ZSCAN26 ZNF517 PFKM NAGK ICE2 DCAF10 CFAP70 MYLK3 CWF19L2 SAP18 COMMD1 LRBA UBE4A ATG12 IFNLR1 THUMPD2 TP53BP2 PARG NADK2 NDUFAF6 BLTP1 CLINT1 CPSF3 COX10 RASSF6 IGF2BP3 SOS2 ZNF16 SLX4 XPO6 NR3C2 CMSS1 HSD17B12 E4F1 CREBZF SAFB XRN1 WRNIP1 TTC31 PROB1 ERCC3 CREM MINDY4 UTP25 ACTR10 BIRC3 TADA1 MTX3 COPS7B KAT6A ABLIM3 NPAS2 STAG1 EPB41L5 CDC7 GAB1 IFRD1 N4BP2L2 SRSF4 METAP2 PHF11 UPF3A CAMK1D COP1 TOR1AIP1 FDXACB1 MED18 SPATS2 ANK1 HNF4A STAU1 SMPD4 TMEM106B RUSF1 DEDD SNX21 NUBP1 CNOT6L LSG1 ZNF148 SPG11 L3HYPDH METTL21A FBXO48 ZNF426 RPL3 IMMP2L PEDS1-UBE2V1 NECAP1 PCM1 SENP7 PEX12 TM4SF18 NME1-NME2 PRPSAP1 CTDSPL2 SGK2 ZC3H15 TIMM8A ZC3H8 PPP4R3A ABCA13 PVR C11orf52 PPIL4 DDX21 CCT7 SIX2 HEATR1 COX7A2 ADK KCTD14 ZW10 ARL1 COMMD5 GPHN PHKA1 PSMD1 PBK E2F6 IDE RDH14 NDUFC2 SLU7 CLIP1 GTF3C3 SUZ12 KIN KLLN TMEM97 SNX17 FNDC3A EIF3CL SERPINB6 EIF2B5 KLHL27 ACOT13 RNF19A BBS7 LSM3 ZC3H7A GATAD1 ITGAV ZNF641 KIF3A AKAP3 POLE3 GATAD2A DIPK2A UBR2 PLEKHM3 HERC1 AHCY PPDPF MRPS35 PRXL2A ANAPC7 CYCS TMEM79 GDF5 GCC2 RAB3GAP2 QTMAN TMED4 ZNF250 USP8 SPAG16 CARHSP1 DBF4B ANKRD26 USP21 PDCL3 EIF2D HELLS ERP29 BOLA1 RNF145 GTPBP10 NSL1 TRAPPC13 CHAC2 GARS1 DNAJC2 ELAPOR2 CASP4 B4GALT7 C11orf65 GCC1 ZNF432 NCOA7 DIP2C NUDT12 PRR15 TNPO3 ITCH GPHRA TMEM198 PDE11A TBX4 CISD1 CPXM2 ELN TP53RK NDUFB4 CARD6 CILK1 EIF2B3 MRPL57 CSTF2T NBPF20 NCK1 UBE3B MADCAM1 KRCC1 RALGAPB STRN ZNF512 FAF2 MPDU1 ABCB10 NAA20 EXD2 THAP11 TOMM20 MIMS2 SLC10A7 IREB2 DNAJC10 TIA1 CATSPERE SGTB SIL1 PDS5A TXNDC12 KRR1 SESN1 NDUFA1 UBE2V1 ALDH9A1 SF3B1 PCED1A LUC7L3 ZMPSTE24 NUDT9 FBXO36 PAQR4 SGPL1 HOXB2 SUCLG1 USP53 EED OSTM1 PIGU MACROD1 AKT1S1 ANKRD31 DLX2 TRIM8 MRPL22 SPATA7 MTCH2 FAM110C HOXA7 RCOR3 SLC25A3 PARK7 MAK16 RAC1 KIFAP3 IPO7 BROX OBI1 EIF3H DDX46 CPPED1 ACADS KLHL7 OXR1 ZBED8L TSSC4 KAT7 ZNF165 TRABD2A ATOH7 TOP6BL MORC3 FSBP NBAS SEC61A2 EEF1AKMT2 SEC24C MRPS25 FBXW8 TAF6 PGRMC1 PSMD9 CSNK1A1 NSMAF UXS1 RNF187 HDAC2 ZER1 RNF138 FYRD1 TRIM4 RAB30 HMGB2 GSTCD NME1 FAM219B RUFY1 EML6 SLC35F5 C8orf76 MEIG1 ERCC6 TSPAN15 CYREN XRN2 ADO PANK1 ATXN2L ZNF185 SPON2 PGGT1B CCDC174 DDX1 STRIP1 TAX1BP1 HECTD4 FOXK1 DDX6 TRAP1 SLC36A1 FITM2 TSLIG3B PRCC CRKL PFDN4 VPS41 ARSB AGGF1 FAM241B CUX1 BTAF1 TBCE NRBF2 COPS6 DPM3 WWTR1 LARS2 SRFBP1 ANKAR UQCC4 NOP58 GPATCH3 ILF2 MRM3 RRM2 CYB5D1 PDIA6 WWP2 GPATCH2 MYNN TNKS TEFM OGT PUS7 NDUFB8 TMA16 HNRNPU PTK2 INPPL1 SF3B6 C16orf46 SKP2 NDUFB10 HK2 CCDC134 UQCRB EGLN1 MDH2 FAM135A NUP93 POLR3E ZNF227 BRWD3 BRAP WAPL PARP12 GCFC2 PRPF4 CCNO GPBP1 CWC22 PTHLH ZNF521 CCN1 NAA25 SUMF1 SMARCA5 YLPM1 NFS1 NSUN2 EIF2B1 SERGEF HARS1

Column: 41467_2025_66007_MOESM8_ESM.xlsx-RUVBL1_peaks_AsPC1_only-Gene_Name
Genes (2044): IPO7 CYP20A1 GRIN1 SUV39H2 NBPF11 CEP350 ALMS1 FBXO43 CPNE8 PPP1R36 MMADHC NIPAL3 ZBTB38 TMEM69 TET2 UNKL ANAPC7 PHIP PTMS OSR2 CEP97 RPS3A DHPS ADO CMTR1 ZNF484 LUC7L2 RMDN2 FEM1B ASNSD1 PPIG CCM2 NFX1 ALS2 SH3BGR TMED4 NOP58 FAM151B DECR1 NCAPH C1D TAB1 GEMIN5 CCDC91 DNAJC12 TAF7 NSUN2 BCL7B HADHA SIX4 MKKS TVP23C-CDRT4 DYNC2I1 ZHX3 CPEB4 KANSL3 CYB5D1 PLAAT4 EIF4E2 RNF187 GPN1 AXDND1 MARS2 MINDY3 NAGK TTC31 ALKBH1 DYNLL1 SRFBP1 HDIP1 MCRS1 ACYP2 PEX1 TMA16 FAM117B FYCO1 TAF5 SNF8 UBE2V1 LYZL2 PUS7 ROCK1 RMP24 ZNF843 FASTKD4 IER3IP1 ARRDC3 DIPK2A COX11 COX7B TM7SF3 ZFYVE27 MARCHF7 TOP6BL GOT2 DDX21 NDUFC1 ZNF184 METAP1D INO80D EIPR1 TNPO1 ADIPOR1 PNISR INKA2 FIGNL1 MTMR2 IFT80 SKAP2 ADAT1 IRAK4 TEFM TMEM106B EXOSC4 RABGGTB HHEX MIB1 ZNF512 DCLRE1A HNF4G HIF1AN GATC CCDC7 ABCD4 TMEM209 OGA SPICE1 DNAJC10 PSMF1 UBXN8 ACSS2 SPATS2 CHD9 LAMTOR2 MRPS5 CYREN PDSS1 RPL30 TRIM4 CAVIN4 CLINT1 NAA25 CCDC74A DCAF12 CCDC90B TAF2 RBL1 RPTOR AMN1 AGGF1 NMBR E2F7 E4F1 CABLES1 EIF3B CDC40 MAK16 CPNE3 TXNDC12 MYLK3 TMCO1 NUBPL PCM1 TTC23L TOMM34 PRPF3 UTP3 OCIAD1 INCENP RLIM E2F8 KAZALD1 LRR1 DPH1 ANK1 CDC25B TBX4 RAD54L2 HEPACAM2 POLE2 C4orf46 SMARCA5 TRIM36 DYNC1I2 SLC25A53 METTL21A JADE2 WWP2 TRAPPC12 H1-7 TMEM65 SDF2 FBXO28 TNKS ZCRB1 NOB1 PDP1 RO60 SNX3 DHX37 ZWILCH ACCS MRM3 SMAD5 CDADC1 PPIL3 ACOT1 NUP205 IREB2 COX10 GPATCH3 ILF2 TENT2 PPP2CA TMEM217 ZNF771 MRPS28 YTHDF1 LRBA EN2 MCMBP OVCA2 PDE11A WDR41 SEC23IP ZFYVE16 ANKRD46 POLR1F TRIM21 ARGLU1 ZNF121 FZD7 ZBED3 GPHN CNPY2 DPY19L1 MON2 ARHGAP12 RHOQ ALG10 GOLGA5 PFKFB3 SFT2D2 RPL3 STAU1 FYRD1 ZNF140 BRWD3 HTATSF1 TFAP4 APOBEC3A_B RRM2B ACSM6 ARSA NEDD1 SBF2 USP39 ZNF546 KLHL27 SERAC1 ZFYVE26 ITPA PSMC3 WDR20 ZNF839 SUMF2 PIGK CREM NAA20 ENDOD1 ZNF248 THAP11 OTULIN OSBPL1A RMDN1 CCDC126 VTI1A TAX1BP1 NTPCR EEF2K ZNF561 SPRING1 ZER1 NDUFS1 MICU2 CTSC DDX46 ZC3H7A ANO6 SLC35F6 PSMA1 TFR2 FKBP7 FAM110C EGLN1 PFDN4 FUS MRPL21 SMIM30 SEPSECS SEPHS1 ZNF300 MFF CARF CRY2 OTUB1 FOXC2 SENP7 RPL27A CYP2R1 NUDT12 CHD1L MAP3K13 TIA1 TRAPPC2L FRA10AC1 C11orf71 NUP107 COX7A2 ZNF185 CHEK1 PHC3 H4C15 BRAP LARP1 ZNF250 OSTM1 ETAA1 CASP7 C17orf75 SAR1A EIF5A NPAS2 TRAF6 EGFLAM TRAPPC9 ATP11C PAQR3 CFAP61 RAB18 AMACR PYM1 FANCL SNX17 SCAF11 GHITM SPATA4 RHOU HAUS4 PGRMC1 USP34 ZBTB40 TTL COPB1 TMEM97 ANKLE2 DCAF10 NEU3 SRBD1 C16orf46 METTL5 BMPER KLHL32 MINDY4 CYB5D2 SNX24 PARG RNF11 TMEM182 EXOSC7 NDUFC2-KCTD14 NPRL3 NSUN6 TMEM218 ZNF79 KLHL20 FBXO8 LSM5 PPP2R1B CCDC86 CACYBP PMS2 STARD3NL R3HCC1L SHQ1 HACD1 N4BP2L2 TOMM22 TNFSF9 RAPGEF6 CCAR1 MRPS35 ASCC1 HNRNPM ASH1L IWS1 HADHB RNF114 FASTKD2 HIGD1A ZNF398 TOMM7 RBBP6 KLF7 SF3A3 CNOT6L ANKFY1 NCOA3 BPNT2 GRID1 IDH1 GINM1 ZNF165 RFC5 RFC3 SIRT4 KAT7 IVNS1ABP NCKAP1 EIF3C SENP5 EXOC8 PEX14 PTGIS ATP5MG DAOA WDSUB1 CACUL1 MTERF3 DRC8 SSBP1 TRDMT1 DNAAF11 BTBD10 AFG2A MLLT10 NFE2L2 RPL15 ZNF251 ELAPOR2 TRMT61B CATSPERE C1orf56 PRKRIP1 NUDT13 TP53RK NUP160 EFR3A LSG1 CHRNB1 MSH6 DARS1 KIF11 NBPF12 TBC1D19 ROBO3 FAM217B FAM107B RASSF6 CDIPT SIL1 RSRC1 MTX3 NLRX1 TIMM8A CPSF3 KPNA5 ZNF641 SLK DDX23 ZNF562 CD59 RPS14 RNASEH2C MRPS18A RCN1 CHUK SRA1 CRADD IRF6 KRR1 KDM1A HMGCL BORCS7 EIF2AK1 TIGD1 BLVRA MORC3 GMPPA MRPS14 DBNL STAM2 PRPF8 ATG12 UQCR10 SGTB RPL37A MDM4 ZMYM6 TACO1 ANKRD31 ZNF646 PYROXD1 FBXL13 NFU1 MOCS3 ANAPC1 LOC728743 ACADS MEGF9 GTPBP4 TNPO3 VPS54 SLCO4A1 NOAZFP ZNF764 SF1 HK2 CHRAC1 CLDN4 EI24 ANKRD17 CNOT10 PBK LSM3 GULP1 C11orf52 RGS20 NIPAL2 CISD1 EPRS1 PRSS27 NDUFS2 MFAP3 EPHB4 SUZ12 NABP1 MTBP MAGOHB ATOSB NME1 INTS8 ALG9 ZNF148 BMPR1A HNF4A DISP1 CAMLG USF1 C1orf74 CDCA7 RINT1 AP3M2 WRNIP1 RXYLT1 KIF3B PI4KB SLC29A3 LANCL2 POP5 ARB2A FAM220A IDE SHLD1 PSMA6 SLC35F2 STING1 LONP2 LDAH SMG8 SMTN ESD PLEKHA3 TBCE AP3B1 NDUFC2 NR3C2 OTUD7B MRPL42 AP1G1 ARHGEF12 LRRC27 MRPL57 AQP11 SNN RPL6 RUSC2 ELN METTL16 METTL8 EZH2 SOX6 RNF145 TCTN1 KRCC1 ANKRD60 GAB2 DNAJB12 RPF2 SP100 EXOSC3 FAM216A ZFP14 CSGALNACT2 FMO4 RPP14 PPIH PIP4P2 MSL3B MKRN2 MIMS2 SLU7 FAM228B GTF3C3 MPDU1 WDR75 GCFC2 PTPN1 ZNF783 UXS1 ZNF33A HOXA2 DBR1 COX6C MEIG1 FAM241B TIMCC SHROOM1 TAF6 EPB41L5 SEC22B ZNF2 TIPRL LTO1 RPS6KC1 RILPL2 TMED9 SERGEF PSMC5 SUMF1 MEMO1 CD70 DEMA1 SYPL1 CPXM2 DPM3 ARMH3 NSUN4 SOS1 GATAD1 ZNF239 CSDE1 STK38L PUM2 EFNA3 SPTLC1 RPS13 MRPL48 DYRK1A RITA1 IGF2BP3 HPD POLE3 RAD17 TBCA PECR CPT1A PAQR4 DNMBP RBM12B NRBF2 ZC3H8 ZNF281 PYURF ZNF518A CHD7 NUBP1 CGGBP1 SEC24D PARP12 TANC1 IAH1 DMXL1 TRAP1 GABARAP USP30 IMPACT TMEM33 ZNF500 ENOSF1 NRF1 POR SRSF7 DYNC2LI1 STK38 HNRNPDL CCZ1B FOSL1 PARP10 SPDL1 ATE1 CRKL CFAP70 CCDC43 ADAMTS15 MRPL33 SSU72 ANP32E BTF3 DDX19B BMP2K MAP3K5 CFAP43 CUL2 ACADSB HNRNPF CUEDC2 DBF4 SCAMP1 CYCS FGF1 SPAST MRPS31 MGAT1 GALK2 FDXACB1 EFHC1 POU2F1 CROCC PPME1 TMEM87B PDS5A TSLIG2 HDHD2 KIF5B SPDYC RANGRF CREG1 ATP5F1A YTHDC2 MRPL1 NDUFB6 OGT S100A13 MIA3 PUS10 PRORP BECN2 RNF111 SPAG1 TWF1 CTBP2 MRPL17 DOHH SNRNP200 PHYH GNE ITCH ZNF493 ADK ZSWIM6 PACSIN3 IFT22 MYNN LOC400499 SLC37A3 CDKL1 HELLS ELP2 TMEM117 PSPC1 SMYD5 NOL10 GNPDA2 SLC35F5 MAMDC2 DHX40 DCAF8 UGGT1 ZNF426 DNAJC2 TAF3 IFRD1 FAM174A HAPSTR1 NOLC1 RBM25 OASL ZC3HAV1 NUDT2 STAG1 NCK1 FBRS TIMELESS SGMS1 ZNF713 UBXN2A THOC1 ZNF16 DDX6 PTK2 PDXDC1 HMGB2 RNF141 MPZL3 PSD CEP162 MTCH2 RSU1 TSGA10 FER ADAMTS8 ABCA13 PPT1 NOC3L ATRN RMND5B EIF3H NFS1 B3GALT9 GOSR1 PIKFYVE TBC1D32 ZNF32 ASXL2 CIAO2A GAPVD1 ARPC3 EMG1 COX16 UBXN2B SCRN1 ELP3 SATB2 TRAPPC6B RB1CC1 OLA1 NDUFA12 HNRNPH1 FBXO9 PHKA1 SETD4 ZNF629 CYTH1 CLK1 CAMK1D POFUT4 PTS XRN2 TASOR ZNF34 CHPF2 MRPL19 ERAP2 NEK9 APPL1 TP53I3 NUBP2 SCRN3 EED LATS1 HCFC1 RPL39 SERBP1 NOD1 GABPB1 MRPL22 PRR15 DDX19A METTL18 UBR2 ZNF786 SLC25A12 MTDH CASP8 CD14 AKAP9 RALGAPB VPS25 ZNF45 DENR CFAP206 PRXL2A IMPDH1 PARP6 LRCH3 ZMPSTE24 MADCAM1 HPS1 KIDINS220 WDR70 JARID2 GRHPR MED11 DEF8 RABEP2 CLDN12 BMS1 FAM114A2 AGA HM13 HASPIN CDCA5 HOXB2 AFG1L SCGB1C2 POLR3E MDN1 XRCC2 STRN COX5B ZSCAN12 RNF139 SLC35H1 RCBTB2 GCC2 ADCK5 MRPS16 LUC7L3 TADA1 PARK7 GPATCH11 FLYWCH1 PTPN18 ZNF212 HIPK3 TOR1AIP1 TTI1 CIAO1 TRIT1 SNRNP27 LRRCC1 DNTTIP2 EIF2AK2 ZNF684 CRNKL1 PBDC1 BUD13 BNIP1 ITPRIP DLX1 ECSIT ARV1 PKIB APOOL ZNF808 GAB1 MRPL39 INPPL1 PLEKHA7 GPATCH8 SPG11 KANSL1L POLR3C GEMIN2 GPBP1 NDRG3 TMEM79 ARCN1 SUPT16H SAP18 ANGEL1 CENATAC ATM BIRC3 STRAP ITGB1 C2orf69 TBCC LNPK USP28 FASTKD5 ODAD4 SLC35G1 TRUB1 SPRED2 NUP93 GMCL1 MTG2 SGK2 MTMR9 ZNF346 PJVK COX7A2L PSMD1 ATP6V0A2 STMP1 REXO5 SEC24C GTPBP10 PWP1 ZFP64 C11orf58 NUFIP1 TMEM116 PAICS TLK1 POLR2D H3-3A ISCU USB1 SMPD4 BAG3 RABGEF1 CASP10 ICE1 BUD31 SPACA9 LZTS3 MRPL52 GZF1 FBXW8 PREB DPAGT1 SLC25A46 DNAJC22 TMEM198 FSAF1 CEBPZOS ASXL1 ZNF770 ALG10B CEP120 DNAJA2 ITGAV CDKN2C IARS2 MDH2 NUMA1 GPHRA ZNF205 TMEM254 RLF EEF1AKMT2 USP40 KHDC4 ANXA7 FMO5 ZBTB35 AIMP1 BBS9 HEATR5B HES6 DDX27 COPS6 KNOP1 ENTPD5 AKT1S1 SMARCE1 PRP4K ARL1 STK36 ZNF438 ABCD3 ZNF33B TUBD1 BLCAP NPSR1 WAC UBE3B UBE4A TAF1C HNRNPD SNRPE ATRAID VPS41 NUP35 DUSP12 RPIA PLA2G1B NCOA7 GORASP2 NOPCHAP1 EFCAB13 PURG SRSF4 RRP8 GNAI3 MBTPS1 MGAM RHBDD1 ZNF287 CFAP69 SKP2 ATXN2L MRPL35 GALM INTS2 TXNDC11 ATF6 KCTD1 CEP55 PPP1R12A XRN1 RRM2 PSMB2 ZC3H15 TIGD4 CASP4 SUCLG1 ZNF394 MOB4 TTC21B BIRC6 IRF8 MRPS25 IFT52 ATOH7 FAM24B NDOR1 EWSR1 TTLL4 DDX1 RWDD2B SF3B6 NTHL1 RBM34 SPATA7 CDC73 WDR27 PDE4D MTERF4 PPP4R3A ANAPC10 COX15 SIRT1 MRPS33 FCHO2 FBXO48 FAM135A HAX1 HEATR1 TRIM8 TTC32 FARSB DDX17 SLC36A1 ZNF891 B3GALNT2 STYXL1 HOXA11 EIF3M BAZ2B ZMYND8 H1-1 ICE2 ZNF337 DSCC1 STEAP3 ESCO1 ACTR10 PRIM2 ABI2 RPRD1A ZNF302 PRPSAP1 SGK3 COQ3 RPS3 CRPPA ADGRF3 NANP HOXA6 SF3B1 AP5S1 ZNF638 ZNF91 NEK4 MAPK8IP3 PTBP3 RBM38 POLR1D TTF1 STK31 THUMPD2 TBC1D8B ABLIM3 SLC25A3 OBI1 CDK5RAP2 CCNI CLDN3 CWF19L2 PEDS1-UBE2V1 UNC45A NDUFB4 MAP2K5 ZNF708 FAM168B NFYB NBAS POLA2 EVA1A ATG10 BTAF1 CFAP126 PVR DCAF13 DOCK1 BOLA3 RDH14 RBBP5 POMK YAE1 SLC45A4 TIAL1 IFIT3 CCDC134 UTP20 GOSR2 SRSF1 ETFRF1 MPLKIP HTRA2 QTMAN BCL2L11 FAM20B ZSCAN26 AKAP3 QTRT1 FITM2 SOX30 UGDH SESN1 PLB1 PRRC2C PACC1 STRIP1 UTP25 APBB2 GTF3C2 WDR74 KCTD13 GSTO2 USP47 RNF10 FNBP4 EIF4H SLC29A2 CCNT2 MOCOS JPH2 SOS2 ASL AGBL2 VAMP8 WWTR1 CCZ1 PANK3 ZNF354A CSTF2T SPON2 RASGRP3 TRIP11 RPF1 UTP23 COMMD6 TPK1 SLC11A1 NEK10 WSB2 STK39 EDEM2 N4BP1 MED1 H2AC8 ZKSCAN3 SKIL ALG13 FBXW2 C8orf76 ARHGAP19 SSB CDC7 ANGEL2 LAPTM4B BHLHA9 ZNHIT6 PARP14 CDH23 UBE2D3 SSBP3 ERCC3 TSLIG3B EFCAB7 MOCS2 CSPP1 CHD8 NIPSNAP2 PTPRJ TZMP1 ACVR2A MPZL1 ETFBKMT NUDT9 PROB1 NDUFAF6 RAI14 TAOK2 ASCC3 NFIA YAP1 SP4 P3H2 FAF2 CAST TSG101 ANG BLMH CCNYL1 PKMYT1 PGGT1B UQCC6 CCNO DPY30 SCN11A MRPS7 IMPA1 COMMD5 RBM28 NSMAF PPRC1 PCMTD1 EML6 YY1AP1 SMYD3 NSL1 AKR1C1 BCDIN3D CBY3 VPS72 FBXO36 TBCCD1 ZHX2 PARP1 SNRPC SLC39A9 TOPORS TSLIG3A PREX1 SYBU SLC52A2 MRPL15 ABRAXAS2 NIFK RAF1 TMEM248 CMBL TLDC2 ZNF26 NUFIP2 FNDC3A WDR93 H3C7 RNF6 DIP2B GDF5 RPL35A AVL9 GPAM NMRAL1 MTIF2 NDUFB10 GEMIN6 SUMO1 ACAD10 OTX1 PPP1R3E TCAIM SERTAD1 ZNF317 CFAP68 ADAR ABCD2 HEMK2 EIF6 TPGS2 SNX29 ITGA1 ENO4 FSBP RAC1 UBXN1 HBS1L YME1L1 SLC35B4 LSM6 RAD51B ZNF202 MED18 GATAD2A SNRPD1 FAM234A SLC8A1 YLPM1 SCARB1 CWC22 TAF4 DLGAP4 USP8 ORC4 PEX11B FKBP9 PPP1R21 SEMA4F ZNF585A HDAC2 CILK1 PCBD2 ARMC8 NAPEPLD KIF21A POC1A NMI CIART KTI12 PRPS1 SH2B1 PM20D1 IMMP2L NDRG1 ERP29 CCT8 COL13A1 TNFAIP8 CREBZF ZNF692 PSMB4 ARSD C12orf43 RIF1 DIS3L2 TRA2B KCTD20 MRPL49 PTHLH BRAF NENF WASHC2A CCDC88A NT5C3A AUNIP TLL2 CENPO HTATIP2 SGPL1 HOXA10 KLHL12 OSBPL3 CHMP3 UBR1 PRCC HECTD4 PHOSPHO2-KLHL23 EXO1 MRPL43 ADCK1 BBS2 NT5DC4 IRF1 RGP1 NDUFA10 TSPAN12 TOP3B HILPDA GFPT1 ECPAS MTERF1 ACOT13 APOL1 ANAPC5 BAHCC1 WASHC2C SS18 CWC27 ATP6V1H H3C6 UBOX5 ERBB2 RPAP3 NDUFA1 ZNF845 MACROD1 COMMD1 VDAC2 ZW10 CERT1 PIK3R4 RBPJL SUPV3L1 PSPH STK3 FAM53C ZCCHC9 SENP8 FAM168A UHMK1 RALA UBE2D2 NME1-NME2 SMARCC1 CDNF RGS14 CCSAP CHAC2 RBBP8 HINT1 RBMX2 PHF11 PIP4K2C AMBRA1 FAM219B MPHOSPH10 LRRC49 UQCRB TTC8 WIPI2 NUP54 DGUOK USP53 ZCCHC7 ZFAT RAB11FIP5 ACTR5 DUSP11 WWP1 NSA2 REEP5 RBBP9 EME2 CCDC191 ZNF142 BCCIP FCSK VPS45 TANGO6 SP110 PCGF6 LRGUK PTPMT1 MOGS KIF3A TMEM135 ERLEC1 SRSF5 ANKRD26 TRIM33 RANBP2 TRPS1 GMFB ATAD2B SERPINB6 RAB10 ABCB8 GTF2IRD2B ARSB RUSF1 ACBD3 RPS26 SLC10A7 TRIR SLC9A6 HOXB6 ATIC NDUFB7 CFDP1 DGAT1 MRPL44 PFDN1 UAP1 ZNF778 OR4D9 TRMT13 EIF2B1 UPF3A CLIP1 BFSP1 MATCAP2 HNRNPH3 B4GALT3 CNOT4 MINPP1 OXA1L HK1 BOLA1 DEDD ADA COP1 COX20 MED10 HDGFL2 PHTF2 TRABD2A GPATCH4 ICA1 EXOSC9 DTD1 EML2 PSMD7 CCT7 PPIL4 PLEKHM3 WDR31 GPT2 RPL32 SPAG16 SIX2 GGCX BBS7 UBE2Q1 TTC17 FZR1 NAPB WDFY1 MRPS21 GCC1 L3HYPDH RBSN FOXH1 CMSS1 FANK1 KLLN PIGU ASAP2 ABHD3 CCDC15 GRB10 TTC27 TALDO1 PDPK1 BPNT1 EPC1 MCU CPPED1 XRCC5 MTPN PGAM5 ACTR3B FBXW4 COPG2 CLASP1 CYBRD1 VOPP1 TMEM214 DDX60 MARCHF6 NPM1 ZNF598 RBL2 UBN2 PGAP1 PDCL3 ZBED8L GNB2 AHR LARS2 AHCTF1 ANKRA2 C11orf65 EEF1A1 DDX10 PSME3 TMEM177 RUFY1 ZZZ3 STIM1 NET1 PBXIP1 SLC3A2 LIPA KIZ ZNF343 LNPEP CNST ERCC6 ECHDC1 FZD8 STK32C CARD6 POP7 MRTFB GLRX3 PEX12 TSPAN15 TMEM62 YARS2 NDUFB8 DIXDC1 CEP57 POM121 ARSK RAB23 CTC1 VAMP4 ZNF689 LITAF TSSC4 LAT2 C7orf25 PIAS3 TMEM186 ALDH9A1 ASIP TMEM86A GUSB INTS5 ZNF227 MORN3 QPRT ORC5 HARS1 BRK1 AP3M1 STAMBP UPRT ACBD6 FLCN DNAJA3 EXOC7 USP54 FNTA HNRNPU ERI2 DYNC2I2 IFT70A VSIG10 TMEM68 UNC50 ATF1 SART1 GTF2I PDIA6 BICD1 ABCB10 SRSF11 ZNF777 USP7 EIF5B XIRP2 PSAP RNF138 TBX3 SH2D6 POM121C DENND5A FBXL20 WDR33 EPPK1 KIF14 KIN KIFBP KDELR2 BARD1 PDCD6IP TMBIM4 PSMB6 PCED1A PANK1 RSF1 ZP3 RPS27A TMEM184C STK16 RAB30 RNF130 DLX2 TM4SF18 UQCC4 EIF2B5 OGDH UEVLD RCC1L C1QTNF3 WASHC3 BROX TRA2A RFC2 NDUFAF5 USP31 PIK3C2A RNASEL NBPF8 KIFAP3 MOB1A BLTP1 GTF2H3 FOXK1 TMEM169 VMA21 REXO4 FIG4 CSTPP1 EIF2D OSGEPL1 SMYD2 ZNF517 PPDPF YTHDF2 SLMAP MRFAP1L1 TMEM167B RNF14 RIOK2 BCL2L13 CFAP418 PDK1 TUBA1C CDKL3 NPIPB6 FTH1 RPA1 COMMD2 NUP62 FARS2 PRMT9 DNAJC15 EYA3 CARHSP1 METAP2 PRPF40B HSD17B7 KBTBD2 DENND10 MRPL9 COQ7 KPNA2 EPC2 ZNF37A SPAG4 NPHP1 HSD17B12 PREPL RTCA KLHDC4 MRNIP RGPD1 RFESD TMEM185B KIAA0586 METTL15 PRKAG1 CYB5R1 USP21 TAF4B NFATC2IP MPG NAF1 SNX21 NBEAL1 PCYOX1 CAMKK2 APC SIKE1 FAS CDK2AP1 TEAD1 WAPL DUS2 PFKM AKIP1 CIAPIN1 ZNF12 SLIRP ABHD12 MED17 PSMB1 ETV1 STX17 NUF2 STK11IP SLX4 NDUFAF7 OAS3 ATG16L2 LIAS KLRG2 TRAPPC13 NADK2 DPH6 HOXA7 TP53BP2 ZNF233 MEST RCOR3 ARNT ZBTB46 VPS13B MCMDC2 HRK GON4L OXR1 TGS1 ZNF432 ARMCX4 COA1 CCNF SNX12 PFN3 TMEM237 CTDSPL2 BMPR2 EIF2B3 DNAJC1 FMNL2 KCTD14 TMEM128 ZNF284 EIF3A SPAG9 GPT QSER1 ZNF521 ZNF605 ARK2N PPM1D SF3B2 PSMD9 SRP54 GTPBP8 MGAT4A KAT6A KREMEN1 NECAP1 RNF135 HUS1 RBFOX2 CCN1 ANKAR POLD3 BPGM RPP30 NAA16 MAN2A1 ATG4B CUX1 GSTCD KLHL7 H2AZ2 C8orf33 PTER DDX55 CSNK1A1 SLC25A14 TRAPPC4 ARMCX5-GPRASP2 ZNF644 NEURL2 RGS3 THUMPD3 TTC5 ATG5 SETDB1 COPS5 E2F6 PKIG GPN3 B4GALT7 C8orf82 TAF11 PRKAR1B BAHD1 LAMB1 SUPT7L TOMM20 AHCY CCDC174 TRPC4AP FEN1 PLCG2 RPRD2 HAUS1 XPO6 ERCC4 SRL SAFB RNF19A PRPF4 CENPH NRCAM IFT43 HERC1 EXD2 SOWAHA CNOT11 CREB3L1 MICU1 WDR11 PPFIBP2 TVP23B COPS7B CIAO3 TSEN15 UBE3D NBPF20 GNA13 GM2A LHFPL2 BICRAL ACBD5 ATG13 COPS9 MAP1LC3A PROCR LIPT1 ARMC5 DIP2C IKBIP TSN SCAND1 MNT ZFP2 ITPRIPL2 PRELID2 SMIM8 RAB3GAP2 EBAG9 SEZ6L2 HNRNPA3 BACH1 DBF4B MCC DHX35 RAB28 LYPLAL1 TUBA1A CDC42SE2 RRP15 ALG3 STEAP1 SAR1B GDPD1 SEC61A2 CCDC125 CLYBL CUL5 CCL28 TRMT11 PAFAH1B2 SUN1 EIF3CL IFNLR1 GPATCH2 CDC123 MBLAC2
